Paper: PMC11688199
Gene lists read by software from the paper's tables and supplementary files (Rummagene). Names were converted to human gene symbols, whatever the organism studied; row order is not kept.

Column: fcell-12-1460544.nxml-TABLE_1-Target
Genes (6): CD19, CD22, CD33, TF, TNFRSF17, TNFRSF8
